Gene lists read by software from the paper's tables and supplementary files (Rummagene). Names were converted to human gene symbols, whatever the organism studied; row order is not kept.

Genes (15): NGFR, RASSF2, ALX4, ACVR1B, ITGA4, HLTF, WIF1, SFRP2, TFPI2, CDKN2A, TMEFF2, NEUROG1, MGMT, MLH1, SEPTIN9
Column: v1.xml-Table_1-Diagnostic_markers

Genes (8): MGMT, IGF2, CHFR, EVL, CDKN2A, IGFBP3, RET, TFAP2E
Column: v1.xml-Table_2-Prognostic_markers

Paper: PMC4589488
